Paper: PMC10104878 (part 96 of 99)
Source: Rummagene, which extracts columns of genes from supplementary tables. Genes are given as human symbols even where the study used another organism, and not in the table's order.

Column: 41419_2023_5788_MOESM4_ESM.txt--Unnamed_81
Caption: combining the ARACNe inferred TF targets and the TF target database (ARACNe_hTFtarget_combined, Supplementary Table **S3**)  Supplementary Table S3
Genes (44): ZNF217 THOC6 NUP210 LTA SYMPK PEPD HES2 CIB1 MMP19 CPSF1 RAB34 CLINT1 WIPF2 DUSP12 AIP NCKAP1L DOK4 MPHOSPH10 KRT86 COL4A1 SFTPC SRMS ATF3 TM4SF18 TSPAN4 ZNF79 VEGFB G0S2 TM9SF1 LRRC56 DHX9 KDELR2 C21orf58 TSLIG3C TACC2 SSTR3 GPX2 ZNF155 LST1 ATP6V0A1 EIF4A3 BMP1 RHOQ RTN4RL1

Column: 41419_2023_5788_MOESM4_ESM.txt--Unnamed_82
Caption: combining the ARACNe inferred TF targets and the TF target database (ARACNe_hTFtarget_combined, Supplementary Table **S3**)  Supplementary Table S3
Genes (45): SERPINE1 CSF1 MT2A YTHDF3 PGC GAL3ST4 LDLR DYNLT2 FILIP1L TTF2 IQGAP1 PLD3 LAD1 NXNL1 PHLDA2 SRC ATP2B3 INHBC DNAL1 TAGAP CYP4V2 AKAP1 ADORA3 GNB1L NPC2 G3BP1 EXOC6 SULT2B1 ZSCAN2 DBN1 MRPL16 HPS1 PEMT SCAMP1 GRK2 ZFP36L2 ZNF524 PTPRM NUDCD2 NEU1 PHF2 KIF18B SACM1L MPHOSPH9 PHC2

Column: 41419_2023_5788_MOESM4_ESM.txt--Unnamed_83
Caption: combining the ARACNe inferred TF targets and the TF target database (ARACNe_hTFtarget_combined, Supplementary Table **S3**)  Supplementary Table S3
Genes (44): TMEM37 PDE5A AKT1 MICALL1 TSPAN1 MTIF2 SHISA5 QSER1 PCSK6 DCTN5 SDC4 MTHFR NUP62 ARIH1 ANKRD28 NR2F6 FAM76B FAM32A SSTR3 LAMA3 MGAT1 ZFPM1 ZNHIT1 ZNF212 PABPN1 AHDC1 POLD1 NIBAN1 APOA5 TMEM95 SYNPO2L MATR3 REEP4 C2 TBC1D10A TUBA4A NOTCH3 RNF181 IQGAP2 THRSP H2BC12 DIRAS1 RRN3 FAM78A

Column: 41419_2023_5788_MOESM4_ESM.txt--Unnamed_84
Caption: combining the ARACNe inferred TF targets and the TF target database (ARACNe_hTFtarget_combined, Supplementary Table **S3**)  Supplementary Table S3
Genes (42): ALKBH1 EIF4EBP2 ANP32A BCDIN3D CDA C2CD3 SERPINH1 AIFM3 SLC35A3 FBXO32 CLIC1 ZNF436 MIA2 PPP2R5E MTAP TNFRSF12A FBP1 TFAP2B LY6G6C PKP3 DAB2 PYCR2 TP73 CRTAC1 NOVA2 ARNT PLA2G3 ARID5A GPD2 SLC35A2 MTX2 TMCC2 RAB25 MLXIP ETF1 PPIF ATP13A2 SF3B4 KREMEN2 MED15 NUP188 INSL3

Column: 41419_2023_5788_MOESM4_ESM.txt--Unnamed_85
Caption: combining the ARACNe inferred TF targets and the TF target database (ARACNe_hTFtarget_combined, Supplementary Table **S3**)  Supplementary Table S3
Genes (43): MTMR11 RAB11FIP1 PLLP TGFB3 CDK2AP2 UTP11 GIMAP1 UPB1 UPP1 COL4A1 B3GAT3 NFKBIZ PFN1 PACC1 P2RY6 RBM10 LARGE2 PDLIM1 SERPINB8 TNNI2 ANKRD11 NDUFB3 GGA2 VIPR1 TRA2A LRRFIP1 GYPC ATAD3B VAMP1 RASSF7 CAPG RTN3 LRG1 PPP4R1 STAT5A AP2A1 NOLC1 ANXA6 NOTCH1 POLA2 DDX3X KCNJ1 MGAT3

Column: 41419_2023_5788_MOESM4_ESM.txt--Unnamed_86
Caption: combining the ARACNe inferred TF targets and the TF target database (ARACNe_hTFtarget_combined, Supplementary Table **S3**)  Supplementary Table S3
Genes (43): ARHGEF17 VEGFA AP1S1 TP73 SERTAD1 BLOC1S1 TOMM40 PRCP IL6ST NADK NFU1 CCDC69 MMP11 TTF2 LMAN2 WDFY1 SLC19A1 MPEG1 RHOT2 ACO2 SLFN11 USHBP1 CNTFR LTBP2 ANP32E CLSTN1 DARS1 UBFD1 SLC30A2 COBLL1 SH3KBP1 SYT17 TM2D3 PLAU GPN2 TOP3B TRPV2 ZNF480 CTDSP2 LY6K COL4A2 CATSPER1 SOCS3

Column: 41419_2023_5788_MOESM4_ESM.txt--Unnamed_87
Caption: combining the ARACNe inferred TF targets and the TF target database (ARACNe_hTFtarget_combined, Supplementary Table **S3**)  Supplementary Table S3
Genes (42): NIF3L1 H3-3B CHRNA9 ERP29 MYCBPAP NCOA3 DMAP1 CA9 AP2M1 ELAVL1 FUNDC2 SHC2 ZNF558 DNAJB12 MTMR2 TOX4 COL11A2 ARHGAP26 CARD16 RAET1E PLSCR1 CAV2 BAIAP2 RABGAP1L SERPINB8 TMEM71 MAPRE1 SLC25A42 MELTF CCDC102A MPL JAG2 CPNE7 CLDN4 ENAH CLCF1 PTEN FBXL18 REEP3 HLA-DMA RREB1 TSKS

Column: 41419_2023_5788_MOESM4_ESM.txt--Unnamed_88
Caption: combining the ARACNe inferred TF targets and the TF target database (ARACNe_hTFtarget_combined, Supplementary Table **S3**)  Supplementary Table S3
Genes (42): TCIRG1 RNF135 JUP DIAPH1 GOT1L1 CCDC87 CAPZB UBE3C CHPF RBCK1 SNAPC4 SLC7A1 SYNGAP1 RIPK1 FRY SSRP1 CTRB2 GPD2 GDF15 MMRN1 PLAUR CIC TMEM92 RHOC UPK3A DEPP1 RNF39 HLA-DMB AHDC1 GTPBP2 ABI2 CYB561D2 ALDH1B1 CSNK1D NOC3L CEP120 MYL11 SLC25A19 VPS11 ARF5 PAG1 SFPQ

Column: 41419_2023_5788_MOESM4_ESM.txt--Unnamed_89
Caption: combining the ARACNe inferred TF targets and the TF target database (ARACNe_hTFtarget_combined, Supplementary Table **S3**)  Supplementary Table S3
Genes (41): ACADM BGN MPIG6B CD63 GLI4 SPIB TMEM45A S100A10 TGIF2 NUDC HNRNPA0 NCDN B3GNT6 PLP2 KLF6 EXOC7 CD93 DHX9 IQGAP1 LIMS1 TMED9 SAMD10 TMEM33 KIFC1 JAG1 MYOZ1 TMEM115 NOL11 WDR82 FNDC11 DIABLO IFITM2 C3 PRKCG ARFIP2 PRKAR1A MAFK VAMP8 VDR ING3 KCNQ4

Column: 41419_2023_5788_MOESM4_ESM.txt--Unnamed_90
Caption: combining the ARACNe inferred TF targets and the TF target database (ARACNe_hTFtarget_combined, Supplementary Table **S3**)  Supplementary Table S3
Genes (41): YBX2 ARFRP1 ITPRIP ST6GALNAC3 PAG1 UPB1 MYOZ3 POLR2G EMILIN1 TMEM184A SUV39H1 ZKSCAN1 SLC2A9 PLCB2 CUEDC1 LY6G6C GNAI2 TTYH3 KIF2A MYLK3 MSRB3 TMEM154 PLAUR ADPRS PIM1 SPTBN1 S100A11 SLF2 NUP133 U2AF2 ITGB2 TMPO ATP13A2 MAPK8 THAP11 CCN5 CFL1 ZNF92 ZNF451 ZSWIM3 ASAP2

Column: 41419_2023_5788_MOESM4_ESM.txt--Unnamed_91
Caption: combining the ARACNe inferred TF targets and the TF target database (ARACNe_hTFtarget_combined, Supplementary Table **S3**)  Supplementary Table S3
Genes (39): CCN2 PTPN18 PI4K2B BRD4 RASSF1 MAP1B CCDC86 RILPL2 FAM89A PTCH1 RBP5 DDX60L UNG PNRC1 PNRC2 EPHB2 CD6 WNT1 TMBIM1 SLC34A3 ZDHHC18 ZNF675 ARHGEF11 TOP3A RHOBTB3 NUCKS1 CALU IGSF9B MAT2A SIAH2 FAM178B PSD SLC12A6 FRMD8 TSNARE1 CCDC88B SQOR IMMT HDAC3

Column: 41419_2023_5788_MOESM4_ESM.txt--Unnamed_92
Caption: combining the ARACNe inferred TF targets and the TF target database (ARACNe_hTFtarget_combined, Supplementary Table **S3**)  Supplementary Table S3
Genes (41): GGT5 RBM14 HNRNPUL1 BICDL2 ELL MCL1 ARL2BP MGAT4B HMOX1 EYA3 LAMP1 CASKIN1 EIF2B2 NOP10 PROK1 TCF12 PML NOD2 WDR62 SRRM2 SEC13 DHX15 WNT2B LRRC8D SERPINB8 ALOX5 POLR2B UBA2 CHI3L1 PTK6 RFT1 TGFB2 MYO1C MPP4 NAPSA DKC1 CCDC57 NRL SPDEF ZNF407 MARVELD2

Column: 41419_2023_5788_MOESM4_ESM.txt--Unnamed_93
Caption: combining the ARACNe inferred TF targets and the TF target database (ARACNe_hTFtarget_combined, Supplementary Table **S3**)  Supplementary Table S3
Genes (40): DNAAF8 MBP DOCK6 KIAA1586 ACADM ACAP1 CDK6 XRCC3 POP5 KIF20A SDSL ARNT GTF3C2 CPSF6 VASP STK17A C3AR1 ABCB8 TMBIM1 PTCH1 DPP7 CAST ARC MPIG6B GM2A ZNF627 CDV3 PKLR NECTIN1 ZBTB7B B4GALT1 STAT3 AKAP8L SPEF1 CNFN CAPZA2 OGDH NTSR1 ZNF207 C6orf62

Column: 41419_2023_5788_MOESM4_ESM.txt--Unnamed_94
Caption: combining the ARACNe inferred TF targets and the TF target database (ARACNe_hTFtarget_combined, Supplementary Table **S3**)  Supplementary Table S3
Genes (39): RAB3A PSMA4 MYDGF HDGF KCNJ2 NCAPH2 FDX2 SLC2A1 EPAS1 HMBS SBF2 PYCR1 ARPC4 KLF6 YIPF6 SLC35A4 FHIP2B RAB34 GDF11 TMEM190 SH2D3A CHST6 ERRFI1 FOXP1 ARHGAP18 MLH1 MATN4 PHF2 CAPG C4orf46 ZNF771 AOAH CENPA VIM TNFRSF12A DPY19L1 LTB RNASEH2A GHRH

Column: 41419_2023_5788_MOESM4_ESM.txt--Unnamed_95
Caption: combining the ARACNe inferred TF targets and the TF target database (ARACNe_hTFtarget_combined, Supplementary Table **S3**)  Supplementary Table S3
Genes (40): ATN1 TBXA2R RPUSD4 RBMS3 ANAPC2 CCDC124 LACTB SERTAD2 WTAP NAALADL1 LAT2 ZFP3 OTUD7B PKD2L1 SPAG9 BTG2 RAB3IL1 PKP3 GARIN4 RHOQ RHOF ICAM2 ARL5B SP140L PTRH2 LRCH4 ZYX DPF2 POLQ TGM2 DOCK6 LEPROT MFNG TIGAR IL1R1 TAGLN2 LRRC17 SIT1 VARS1 GNA11

Column: 41419_2023_5788_MOESM4_ESM.txt--Unnamed_96
Caption: combining the ARACNe inferred TF targets and the TF target database (ARACNe_hTFtarget_combined, Supplementary Table **S3**)  Supplementary Table S3
Genes (40): RPL15 CLDN6 CCT7 YES1 DNAAF8 B4GALNT3 STING1 AP2M1 MCF2L CP DYRK3 MGST1 RPL3 AP1M2 KLHL22 VKORC1 ACOT9 DEF6 GOLGA2 CDCA5 CD58 ZFP36L2 CDK2AP1 PROCR PIM2 MAP3K10 EPS8L1 DAB1 XRN2 GTF2I RBM15 SCD RNF149 GTF2E2 CARD16 ATP2A2 NLN ITPKC TRAIP NDE1

Column: 41419_2023_5788_MOESM4_ESM.txt--Unnamed_97
Caption: combining the ARACNe inferred TF targets and the TF target database (ARACNe_hTFtarget_combined, Supplementary Table **S3**)  Supplementary Table S3
Genes (39): PGF FBXO42 PGP RPL13 SDAD1 RACK1 HSD3B7 CDH15 CDC42BPG PXN ZSCAN16 HAT1 SUPT4H1 ATP5PD SH3TC1 KISS1R FRMD3 SLC8A2 EIF6 MAN1C1 MYO1C GBP5 CAD RIOK2 RNF10 PKP2 PKMYT1 FNDC3A MYO1F GPHA2 ADRA2B ZMYND19 RAVER1 XYLT1 IDE RAB27A INTS15 PDCD1LG2 MRC2

Column: 41419_2023_5788_MOESM4_ESM.txt--Unnamed_98
Caption: combining the ARACNe inferred TF targets and the TF target database (ARACNe_hTFtarget_combined, Supplementary Table **S3**)  Supplementary Table S3
Genes (38): MAPRE1 NINJ2 SNCG THBS1 ADSS1 ADAM12 NOVA2 POMGNT1 EXOC7 C5orf22 ATP6V0C TACC3 DNAAF8 AMZ1 KCNC3 ULBP2 JOSD2 RNF7 NIBAN3 PLA2G1B TMEM88 GALE ARHGAP29 SLC25A19 CISH CNTROB RYK LAMP1 PSRC1 RPL30 CAP1 IL2RB BAIAP2L1 DHX30 HNRNPL CDH16 ANKRD11 S100A11

Column: 41419_2023_5788_MOESM4_ESM.txt--Unnamed_99
Caption: combining the ARACNe inferred TF targets and the TF target database (ARACNe_hTFtarget_combined, Supplementary Table **S3**)  Supplementary Table S3
Genes (39): CLIC4 CREBL2 TIMM44 NRDC PGAM5 RBM34 KANK3 RPL14 AIPL1 BPHL S100A4 CAST ADGRB2 LARP4 ABCC8 CD276 BBLN PTPN12 PRSS36 TNK2 MED15 TEX261 PLEKHA6 PAQR4 PKN2 CCR1 RAB3IL1 YES1 MANBA ZFAND2B JAK1 CEACAM19 RPLP2 KCNQ1 DDX18 USP13 NOL12 ARPC1B CCDC106

Column: 41419_2023_5788_MOESM4_ESM.txt--Unnamed_100
Caption: combining the ARACNe inferred TF targets and the TF target database (ARACNe_hTFtarget_combined, Supplementary Table **S3**)  Supplementary Table S3
Genes (39): MDGA1 CNOT8 ZNF428 S100A11 ATP2A2 AOPEP RAP1GAP RPS3 EBF1 BID PLEKHG3 RPGRIP1 PCK2 EFNA2 FBXO28 STK40 PTPA CANT1 RAF1 C10orf62 RRN3 GAST SEC61B FBXW2 CAPNS1 PRDX1 CDC27 RNASEH2A PTAFR VIPR1 LIPA PDPK1 ANO6 SAFB2 BAK1 SEMA6A APOC4 AP2A1 HTRA2

Column: 41419_2023_5788_MOESM4_ESM.txt--Unnamed_101
Caption: combining the ARACNe inferred TF targets and the TF target database (ARACNe_hTFtarget_combined, Supplementary Table **S3**)  Supplementary Table S3
Genes (39): OSCAR SCYL3 E2F4 KCNIP1 P3H3 LAPTM5 ZNF213 PTMA NUP160 DMPK GEM PLEKHG5 TRIM23 VASP ITGA5 LTC4S ITPR1 FAM43A EXTL1 MTA1 BCL7C RRAGC PPP1R13L GPR35 MMP25 RFC5 CDC42BPG MAPK1IP1L CALHM1 ARHGEF3 TRAPPC14 CARD19 SLC7A1 MYH10 SERPINH1 NPM2 SH3BGRL3 GIPC3 GBE1

Column: 41419_2023_5788_MOESM4_ESM.txt--Unnamed_102
Caption: combining the ARACNe inferred TF targets and the TF target database (ARACNe_hTFtarget_combined, Supplementary Table **S3**)  Supplementary Table S3
Genes (37): RIOK3 SGCE SIAH1 TPP2 ANKLE1 GZMM BRD2 DYRK3 PDAP1 ASB13 PRDM11 SH2D4A OTUD5 STAT5B BLOC1S1 HPX SCAMP2 DNAJC2 SMCHD1 NOC2L PHF11 PSMD5 CENPA AGR2 GRM8 WRN B3GALT2 MCL1 ZNF710 PRKD3 PLK3 STX4 DUSP8 HOXB1 OXA1L STK40 LYN

Column: 41419_2023_5788_MOESM4_ESM.txt--Unnamed_103
Caption: combining the ARACNe inferred TF targets and the TF target database (ARACNe_hTFtarget_combined, Supplementary Table **S3**)  Supplementary Table S3
Genes (39): TGFBI ZNF516 SLC8A1 ILF3 CENPF TBXA2R SLC5A5 SMIM29 PIK3CB BSG PCDH12 TMBIM1 SLC31A1 CDC42SE1 ATP6V1C1 SOX12 ZW10 PRLH GNG5 KRT17 BHLHE40 EGFLAM AIFM2 PACS1 MADCAM1 IQGAP3 YTHDF3 STOM LPIN3 ACTN1 TMEM52 FRS3 SLC15A3 LTC4S RASSF7 HMGB2 DNAH1 COL1A1 TDRKH

Column: 41419_2023_5788_MOESM4_ESM.txt--Unnamed_104
Caption: combining the ARACNe inferred TF targets and the TF target database (ARACNe_hTFtarget_combined, Supplementary Table **S3**)  Supplementary Table S3
Genes (38): GPR137 GLYCTK PRR16 C6orf62 CPD ENTR1 BZW1 TRAPPC9 MUC5B GAS2L3 VEZF1 CASP4 COL4A2 FNDC11 SNTB2 SQSTM1 ZACN CAV1 ITGA10 CKAP2 PRRX2 BTBD2 TNFAIP3 PDE8A CDK9 SF3A3 FTCD HSPA4 ALDOA ITPRIP YPEL2 SNRPA1 MCM5 NR6A1 SLC39A6 DENND2D TTC3 CLPB

Column: 41419_2023_5788_MOESM4_ESM.txt--Unnamed_105
Caption: combining the ARACNe inferred TF targets and the TF target database (ARACNe_hTFtarget_combined, Supplementary Table **S3**)  Supplementary Table S3
Genes (38): SPHK2 CAV1 PRX DUSP3 ADISSP INSL3 LOXL4 TM7SF2 RALY CHAC1 VAV1 MEF2D LPP CNIH4 RUVBL2 SNX7 INTS7 DHRS7 PLA2G6 ACY3 DUSP26 NRP2 SLC26A1 RPS14 UGDH GGT1 UBAP2L ATP1B3 PLA1A ADA2 SPINDOC SLCO2B1 SOCS3 VIM CPT2 LIG4 TEP1 KLF6

Column: 41419_2023_5788_MOESM4_ESM.txt--Unnamed_106
Caption: combining the ARACNe inferred TF targets and the TF target database (ARACNe_hTFtarget_combined, Supplementary Table **S3**)  Supplementary Table S3
Genes (37): AK2 PIP5K1C MAP3K8 NECTIN1 B3GNT4 CABP4 PGM5 DNAI1 FAM110B JUND SPC24 GNL2 RRP9 ANXA11 GTF3C2 LTBP2 LAG3 BBLN PRR3 APOBEC2 DIABLO ITGB7 ANXA9 ADA PTGR1 CALY TNS4 VIRMA RUNX1 PEPD ETS1 CTCF DBF4 SRP54 TPM4 SPHK1 VLDLR

Column: 41419_2023_5788_MOESM4_ESM.txt--Unnamed_107
Caption: combining the ARACNe inferred TF targets and the TF target database (ARACNe_hTFtarget_combined, Supplementary Table **S3**)  Supplementary Table S3
Genes (36): PIAS4 SERTAD1 MED24 SACK1E TBCE IL32 WARS1 ABCB4 CEP250 TM6SF1 MLN ZNF45 UBE2H ADCK1 TOR1AIP1 TLCD3B FPGS CABIN1 QPCTL DNAJC5B FANCD2 SLC25A37 P4HA2 CLP1 KLF2 IL17C NEMP1 ADPRH RNPEPL1 SPOCD1 LMAN1L HADHA KIF2C DAPK3 CORO6 ABCC3

Column: 41419_2023_5788_MOESM4_ESM.txt--Unnamed_108
Caption: combining the ARACNe inferred TF targets and the TF target database (ARACNe_hTFtarget_combined, Supplementary Table **S3**)  Supplementary Table S3
Genes (37): SPATA9 XBP1 UGCG NOC2L ADM2 ROBO4 HEXA ICAM1 ATP6V0B RBPJL TMSB10 DERA SACK1A CENPA POLDIP3 CAPRIN1 BTNL9 FOXH1 PTPRCAP TMEM186 PHLDA3 CISH FADD PANX2 EDC4 ANXA1 GART CALR WDR5 ADD2 PDPK1 TNFRSF10B SLC38A6 AP1B1 NUMBL ACKR5 TFDP1

Column: 41419_2023_5788_MOESM4_ESM.txt--Unnamed_109
Caption: combining the ARACNe inferred TF targets and the TF target database (ARACNe_hTFtarget_combined, Supplementary Table **S3**)  Supplementary Table S3
Genes (38): TOM1 FBXL18 CA12 PCYT2 AP3M1 STAT5B BAHCC1 WDHD1 EPHA10 USP4 GMFG RIBC2 ALDH3B1 ANXA2 CHRNA2 NDOR1 TBC1D10C ZFHX2 CSNK1D KLHL20 BCL7B CLDN2 MFAP2 CYBC1 GIMAP5 CAPN1 PLD3 TSG101 RAB4B SCRN3 WDR26 MAGED1 RCE1 TOP3B IFI16 ATOH8 THRA PKD1

Column: 41419_2023_5788_MOESM4_ESM.txt--Unnamed_110
Caption: combining the ARACNe inferred TF targets and the TF target database (ARACNe_hTFtarget_combined, Supplementary Table **S3**)  Supplementary Table S3
Genes (37): LY6G6C SERPINB1 SLPI GNAI3 KREMEN2 OVOL1 AKAP10 COL4A2 SYNJ2 SLFN13 GADD45A CHTF18 TEDC1 MTNAP1 FAM3A CAP1 ASAP2 SEMA4G CALD1 UTRN CACNA2D4 MADD PSME3 B3GAT3 ARL10 EPN3 USP3 SASH3 OIP5 SACK1F UFC1 CD83 TNC FGD6 RNF43 CAPN5 BZW2

Column: 41419_2023_5788_MOESM4_ESM.txt--Unnamed_111
Caption: combining the ARACNe inferred TF targets and the TF target database (ARACNe_hTFtarget_combined, Supplementary Table **S3**)  Supplementary Table S3
Genes (36): RAMP2 GDF15 KYAT1 AKAP8L FTSJ3 LRRC59 RAD17 RUNX2 TSSK3 TANC1 UEVLD CIRBP CTNND1 PGP CRMP1 SNCG GPT PLEKHA4 EMP3 MOGAT1 TPCN1 VASP USP3 CCDC18 COL1A2 CD68 SLC66A1 SAMD4B HAPSTR1 NR4A3 STAT2 PSAP PTGES CASK GPATCH3 ZNF79

Column: 41419_2023_5788_MOESM4_ESM.txt--Unnamed_112
Caption: combining the ARACNe inferred TF targets and the TF target database (ARACNe_hTFtarget_combined, Supplementary Table **S3**)  Supplementary Table S3
Genes (36): GRK6 CTSS MLLT10 GNAI2 PDIA6 SPINT1 CD151 CASKIN2 ZNF558 FN1 IFNGR2 LIMA1 ARHGEF10L DLG5 SLC39A6 GM2A TRIM26 IL32 VPS33A SOX13 SERPIND1 C11orf24 APOA5 LOXL4 TRIB1 CSNK1E ARHGEF12 TM9SF3 SLC35F5 PCIF1 FCGRT BTRC PRKCZ TBC1D22B ZCCHC4 GPX2

Column: 41419_2023_5788_MOESM4_ESM.txt--Unnamed_113
Caption: combining the ARACNe inferred TF targets and the TF target database (ARACNe_hTFtarget_combined, Supplementary Table **S3**)  Supplementary Table S3
Genes (36): PPP1R8 KLC4 ARID5A ABCF2 IL1RAP ZNF436 RLN3 GPSM3 NEK6 DDX42 CRISPLD2 CBX4 ZMPSTE24 MRPL18 PPT1 SACK1A SH3GLB2 LXN SKAP1 GRB2 GRIN1 KAZALD1 CARD19 PTPN21 LUZP1 ZNF276 ACADM ANXA2 KIF11 ARHGAP1 BAALC GPX4 DIRAS1 CYBA SAC3D1 TNFAIP8

Column: 41419_2023_5788_MOESM4_ESM.txt--Unnamed_114
Caption: combining the ARACNe inferred TF targets and the TF target database (ARACNe_hTFtarget_combined, Supplementary Table **S3**)  Supplementary Table S3
Genes (36): BCKDK TRERF1 ADAT1 AKIRIN1 HLA-E PPP1R3E DDOST SP100 SLC39A3 IRAK2 HAGHL RDH10 MSH6 EZR PRAP1 DNAJB13 RAB5A RBM33 DERL3 OSBP SLC22A2 SESN2 PPEF1 SWAP70 FBRS HRAS CDC42BPB CIAO1 VAMP5 MED29 RTN4 PAX8 HMGCL WARS2 CORO1B GDAP1

Column: 41419_2023_5788_MOESM4_ESM.txt--Unnamed_115
Caption: combining the ARACNe inferred TF targets and the TF target database (ARACNe_hTFtarget_combined, Supplementary Table **S3**)  Supplementary Table S3
Genes (36): POLD4 STXBP2 CDC42EP1 STK40 SLC2A4 TM9SF1 SP7 FXYD3 FHOD1 ITGA2 MRFAP1L1 ARF6 HNRNPC LRRC25 ALG10 INCENP CLDN6 MYOZ3 BCAR1 FUS CAMK2D ZSWIM9 DAP ZFP36L1 CYB561 PTPN12 SPC25 ASAP3 IRAK1 HMGB1 CYTH3 XPO1 NMT1 REXO1 DARS1 ANAPC10

Column: 41419_2023_5788_MOESM4_ESM.txt--Unnamed_116
Caption: combining the ARACNe inferred TF targets and the TF target database (ARACNe_hTFtarget_combined, Supplementary Table **S3**)  Supplementary Table S3
Genes (36): DHX8 SLFN5 IRF1 MAPK1 GRK5 PRCC SLC41A2 PRSS8 SLC49A3 HSP90AB1 ARHGDIA RORC NUP43 SLC22A14 PCARE CDK3 SPON1 KPNB1 MTSS1 ZBTB4 TPST2 COL1A1 LTB4R CA13 EMILIN1 FHL2 PLK1 ARL5A SYNGR1 AKT1S1 RALB SLC43A1 PPIH PRKCD PTGES2 KDELR1

Column: 41419_2023_5788_MOESM4_ESM.txt--Unnamed_117
Caption: combining the ARACNe inferred TF targets and the TF target database (ARACNe_hTFtarget_combined, Supplementary Table **S3**)  Supplementary Table S3
Genes (35): CTXN1 LAMA5 MAX IPO8 SF3B4 DPH2 GFPT1 CHCT1 WDR73 ARMC1 GIGYF1 CAP1 GCNT1 AXL HSD11B2 HYI SIGIRR TOMM20 ZNF598 OLFML3 PLEKHA2 SLC6A13 TOX LMAN2 RASL10B SEMA3B TYMP CDK9 TNPO1 ACO2 OSBPL3 CAPRIN1 RAB11FIP5 L1CAM COXFA4L3

Column: 41419_2023_5788_MOESM4_ESM.txt--Unnamed_118
Caption: combining the ARACNe inferred TF targets and the TF target database (ARACNe_hTFtarget_combined, Supplementary Table **S3**)  Supplementary Table S3
Genes (35): FAH ELMO1 KRT18 LAMA4 DYRK3 MKI67 SH3GLB1 CCND1 MAD2L1 TNNC2 ATRX UTRN SIL1 MAT2A SVIL LATS1 CDC37 LZTR1 MST1R POU2F2 TMEM167B LEPROTL1 SERPINB1 ZBTB47 PDLIM7 GNG5 LAMC1 BAX RPP30 EDC3 PLPP3 SPDEF NTN5 AHCY CDT1

Column: 41419_2023_5788_MOESM4_ESM.txt--Unnamed_119
Caption: combining the ARACNe inferred TF targets and the TF target database (ARACNe_hTFtarget_combined, Supplementary Table **S3**)  Supplementary Table S3
Genes (34): C1GALT1 TRIM29 LAMA5 TMUB1 GTSE1 CENPT SEC23IP CCDC82 LGALS1 MSH3 GLOD4 PPT2 TPST1 NAB2 SETDB1 AGPAT3 ACTN1 CA11 EML2 TXLNA TRIB1 CLIC1 CASKIN1 SLC30A1 VEGFC ENO3 WDR3 PSAP PDE11A CNGA4 MARCKSL1 RFXAP SSTR3 BLVRB

Column: 41419_2023_5788_MOESM4_ESM.txt--Unnamed_120
Caption: combining the ARACNe inferred TF targets and the TF target database (ARACNe_hTFtarget_combined, Supplementary Table **S3**)  Supplementary Table S3
Genes (35): PIM3 STAR FCHSD2 DPM2 TUBA1C TKT TMEM88 MATR3 LAMB1 GIPC3 PLCG1 KLF16 ABHD8 CCNT2 PHACTR2 SLC7A7 SQSTM1 C11orf24 MET NUDT5 MMRN2 CHIC2 DEPDC5 PLA2G6 CASZ1 MAN1C1 ATF1 CREB3L4 FURIN RAB10 PRKRA YBX2 EMP3 TUBB COL6A1

Column: 41419_2023_5788_MOESM4_ESM.txt--Unnamed_121
Caption: combining the ARACNe inferred TF targets and the TF target database (ARACNe_hTFtarget_combined, Supplementary Table **S3**)  Supplementary Table S3
Genes (35): DDX20 CAPRIN1 EPHB4 TMCC2 MB RIN3 HNRNPM TBKBP1 SAMD4B ITPRIP RASSF7 LAMC1 CFLAR CAT TPD52L2 PODXL JMJD6 MBD3 ATOH8 C19orf47 CTSD CCL20 TACSTD2 PTGS1 CLNS1A ENG CEP170 CHMP1B MYO15A ANAPC5 CAMK2B ZNF580 MXRA7 NNMT MDN1

Column: 41419_2023_5788_MOESM4_ESM.txt--Unnamed_122
Caption: combining the ARACNe inferred TF targets and the TF target database (ARACNe_hTFtarget_combined, Supplementary Table **S3**)  Supplementary Table S3
Genes (34): CTNNBL1 EIF2B4 PLP2 TNFSF8 FIZ1 LARGE2 SIGLEC10 IL6R ADAM9 NCBP1 GADD45A CGGBP1 F2R ARF1 TACC2 PDCD1 MEIS3 MAGOH ESCO1 C21orf58 HUS1B CHRNB1 ALDH3B2 MTUS1 ATP5F1D SNAP23 CDC42EP5 FBLIM1 DOHH TBX10 GLDC FAM114A1 HP1BP3 NFIL3

Column: 41419_2023_5788_MOESM4_ESM.txt--Unnamed_123
Caption: combining the ARACNe inferred TF targets and the TF target database (ARACNe_hTFtarget_combined, Supplementary Table **S3**)  Supplementary Table S3
Genes (35): TGM2 PYGO2 CCDC82 RIOK3 TNFRSF10C AK2 PPM1H ZSWIM3 TRIM31 SDC4 RTKN2 MRFAP1 MED15 TAF12 NCK1 NANS ATL3 CLN6 TUBA8 ADGRV1 KIF3B MTSS1 PREX1 PI4K2B OMA1 CIZ1 DDIT4 SIPA1 KLF16 NEDD9 APLP2 PTPRCAP CPA1 FANCD2 FAM76B

Column: 41419_2023_5788_MOESM4_ESM.txt--Unnamed_124
Caption: combining the ARACNe inferred TF targets and the TF target database (ARACNe_hTFtarget_combined, Supplementary Table **S3**)  Supplementary Table S3
Genes (35): CARD10 MAP2K3 KIAA1328 ATN1 TMOD3 GH2 RGS10 CLPTM1 TNPO2 MTMR4 ATAD3A TANC2 DDAH1 UBXN11 PHACTR2 TSEN15 CHRNA9 GOT1L1 G0S2 HYDIN TSPAN1 NFE2L2 SGPL1 CLIC4 PER1 NFYA BHLHE40 MYL11 DLGAP4 TOR1B PRRC1 ACTN1 SAMD9L SPMIP6 STAT3

Column: 41419_2023_5788_MOESM4_ESM.txt--Unnamed_125
Caption: combining the ARACNe inferred TF targets and the TF target database (ARACNe_hTFtarget_combined, Supplementary Table **S3**)  Supplementary Table S3
Genes (35): RNF183 PTOV1 RBM47 BTF3L4 MRPL53 SYNJ2 MLEC CEACAM21 KIAA1586 ALKBH6 SAP30 IFNAR2 NUP153 RBMS1 UBE2H UPK3A CPNE7 FBXW2 MAPK11 CNNM3 INO80D TMEM119 RAB11FIP4 F11R KCMF1 PGC FCER1G OCRL TPX2 TNFAIP2 SERTAD3 SORT1 GTF2I CD7 ICAM3

Column: 41419_2023_5788_MOESM4_ESM.txt--Unnamed_126
Caption: combining the ARACNe inferred TF targets and the TF target database (ARACNe_hTFtarget_combined, Supplementary Table **S3**)  Supplementary Table S3
Genes (35): DGKZ TMEM40 VDR PCNX1 KPNA3 ABHD2 APOBEC3D PCGF1 ALG9 IKBKB CYB561 PXN LRRN4CL SERTAD1 RCE1 WIZ CD22 CYTIP ZNF593 LENEP PPP1R12C CNOT3 SUCLG1 SERTAD3 FOXL2 STK10 MRFAP1 TPRKB LYPLAL1 GALR3 SPOCD1 PAPOLA ESAM TIPE3 PARVG

Column: 41419_2023_5788_MOESM4_ESM.txt--Unnamed_127
Caption: combining the ARACNe inferred TF targets and the TF target database (ARACNe_hTFtarget_combined, Supplementary Table **S3**)  Supplementary Table S3
Genes (34): PIK3R2 PRELID3B ACVR1 SRGN SERBP1 S100A10 RUNX1 SNRNP200 TMSB10 RASAL3 LAP3 CENPB HCFC1R1 RPL3 KRR1 BAHCC1 SF3B2 PXMP4 PTP4A2 HMGCL DTD1 VCL SLC34A3 FCGRT CHTF18 FGD6 MYL3 RNF121 VPREB3 USP2 AHDC1 TYW3 RECQL5 CNTFR

Column: 41419_2023_5788_MOESM4_ESM.txt--Unnamed_128
Caption: combining the ARACNe inferred TF targets and the TF target database (ARACNe_hTFtarget_combined, Supplementary Table **S3**)  Supplementary Table S3
Genes (35): ABCB8 ZNF684 DOLK LINGO3 SCD ICAM1 SEMA7A SLC1A3 LHFPL2 SLC22A23 NUP205 TXNDC12 CYP1A1 PXMP4 EEF1G PTPA COPE AQP3 C1R SYT12 CSF3 NMD3 CAPG ATP5MC2 GDF15 MAPK11 ALOX5AP MIB1 SGTA CD4 DYNC1H1 PPIE WNT2B TMCC1 SETD3

Column: 41419_2023_5788_MOESM4_ESM.txt--Unnamed_129
Caption: combining the ARACNe inferred TF targets and the TF target database (ARACNe_hTFtarget_combined, Supplementary Table **S3**)  Supplementary Table S3
Genes (35): LAPTM4B PPP2R5B FSAF1 SH3GLB1 C1orf56 CRLF1 RASSF7 PLEKHF1 APOBEC3F EMILIN2 SEC31A SLC2A5 CENPM RASGRP4 FZD5 MRE11 NFYC B4GALT4 UBQLN4 COX6C SLC5A5 WNT5B PCDHGC4 SLC25A37 FCMR PERP CD44 HERPUD1 IPO11 HACD2 PTPRG TMEM131 TGFBI RFLNA UBA2

Column: 41419_2023_5788_MOESM4_ESM.txt--Unnamed_130
Caption: combining the ARACNe inferred TF targets and the TF target database (ARACNe_hTFtarget_combined, Supplementary Table **S3**)  Supplementary Table S3
Genes (35): MESP2 SORBS1 NPLOC4 JPH2 SLC30A7 CBLN3 MRPL30 GABPB1 ZBTB38 SF3B1 PRKCE FBXO27 MTBP EPB41L4B PCGF1 AURKB FLNA CD63 CRIP2 NPC2 COX7A1 LBR ZNF771 ARSA SSTR3 SORL1 TM9SF2 OGFOD2 DMKN USP22 MAP3K8 POR IER5 ZNF768 PLLP

Column: 41419_2023_5788_MOESM4_ESM.txt--Unnamed_131
Caption: combining the ARACNe inferred TF targets and the TF target database (ARACNe_hTFtarget_combined, Supplementary Table **S3**)  Supplementary Table S3
Genes (34): THPO PXN CNOT12 VAC14 G0S2 C19orf25 NIBAN2 LEFTY1 IRF2BP2 RIMS3 C1orf115 COMMD1 IKZF3 SH3BP5 CACNA1A DBF4B TNFRSF12A CDC40 FN1 ZBTB33 NEDD1 PROCA1 ABCG2 MAP2K3 BUB1B SEC24D ARHGEF7 SPP1 FCER1G STAU1 MASP2 RPL36 CUEDC1 PTGER1

Column: 41419_2023_5788_MOESM4_ESM.txt--Unnamed_132
Caption: combining the ARACNe inferred TF targets and the TF target database (ARACNe_hTFtarget_combined, Supplementary Table **S3**)  Supplementary Table S3
Genes (33): APPBP2 SQSTM1 SLC43A3 ITM2B SH3PXD2A NRL VIM DAD1 CAPN1 DMPK YIF1A HNRNPA2B1 DAPK3 UBE2J1 ZMYND11 BCL2A1 PTH1R TSKU LYPD4 NFIX NFXL1 JAK1 LMAN1L RNF114 TRAM1 NEK6 USF3 SYK MAP2K7 MYO19 FEM1C PLAU TM9SF4

Column: 41419_2023_5788_MOESM4_ESM.txt--Unnamed_133
Caption: combining the ARACNe inferred TF targets and the TF target database (ARACNe_hTFtarget_combined, Supplementary Table **S3**)  Supplementary Table S3
Genes (33): CD58 TSSK3 TNFRSF10D UAP1L1 MXD3 TMEM190 YES1 TBXAS1 CTDSPL2 P4HB AGTRAP ANGPTL2 CASKIN2 DCAKD ASH1L DCP1B ETHE1 TMEM43 F5 NCF2 MYORG OSBPL8 AGFG2 RAB32 ZNF566 ATN1 DAZAP1 PLAUR NUAK1 STRA6 MAPK1IP1L PNPLA2 TNFSF8

Column: 41419_2023_5788_MOESM4_ESM.txt--Unnamed_134
Caption: combining the ARACNe inferred TF targets and the TF target database (ARACNe_hTFtarget_combined, Supplementary Table **S3**)  Supplementary Table S3
Genes (32): VAMP8 DCST1 CLCN7 RTEL1 NKIRAS2 ZNF620 NIBAN1 HASPIN PLA2G15 ANKRD24 SHC1 THPO RCN3 HIKESHI CORO1B PMS1 CCL25 AZIN1 PLOD1 CRTC2 ALG14 TSPO TM4SF1 VAMP4 TM2D2 DAZAP2 DDB1 GLYATL2 TBC1D24 CD40 SV2A RAB5B

Column: 41419_2023_5788_MOESM4_ESM.txt--Unnamed_135
Caption: combining the ARACNe inferred TF targets and the TF target database (ARACNe_hTFtarget_combined, Supplementary Table **S3**)  Supplementary Table S3
Genes (31): BRI3 ANK1 IGFBP4 NXT1 POLK GPX4 ZNF689 GPR135 BNIPL GCN1 VTA1 PLP2 SDC4 ZNF213 ITPR3 EYA3 NXN B3GNT5 DDX42 IFI30 MMAA NUAK2 TPT1 CSF2RA KPNA2 BAZ2B BAZ2A DAZAP2 RHBDD2 DOT1L CDV3

Column: 41419_2023_5788_MOESM4_ESM.txt--Unnamed_136
Caption: combining the ARACNe inferred TF targets and the TF target database (ARACNe_hTFtarget_combined, Supplementary Table **S3**)  Supplementary Table S3
Genes (33): TAF9B RCAN1 GLTPD2 B3GNT4 PPP1R12B LYPD3 MERTK IGF2BP3 FTH1 TNFAIP8 C3 PITPNM2 DEDD RBM34 ELOA NRP2 NUP205 PLSCR1 H2AX CTSD PRC1 ACBD3 JAK3 SAT1 NADK FOXF1 HSF1 APBB2 KIF11 TIMP1 PROM1 GARIN4 RIOK1

Column: 41419_2023_5788_MOESM4_ESM.txt--Unnamed_137
Caption: combining the ARACNe inferred TF targets and the TF target database (ARACNe_hTFtarget_combined, Supplementary Table **S3**)  Supplementary Table S3
Genes (31): VGLL4 PALLD GALNT2 GSTK1 SLC29A1 CHID1 RNF138 INPP5K C3AR1 TBL1XR1 LMAN1L FKBP7 LRP3 DEXI FAAP24 AFAP1L2 HDHD5 ARHGDIA FBXO28 PPIF CUEDC1 F2R ERRFI1 ADGRB2 TRPV4 SPATA12 RNF166 GSN RRS1 MCFD2 SLA

Column: 41419_2023_5788_MOESM4_ESM.txt--Unnamed_138
Caption: combining the ARACNe inferred TF targets and the TF target database (ARACNe_hTFtarget_combined, Supplementary Table **S3**)  Supplementary Table S3
Genes (33): PGGHG SP140L GLRX MRPS27 HES4 TRAF4 AQP3 TMEM131 FAM241A GGA2 ENG TAPBP PGM3 DNAJC16 PRICKLE3 CEP57 TMSB10 MAD2L1 CAV2 TMEM140 HDAC11 DGKZ EI24 TWF2 URB2 MCUB GPBAR1 SIAH1 IL5RA CA5A TYROBP ATG12 ATL3

Column: 41419_2023_5788_MOESM4_ESM.txt--Unnamed_139
Caption: combining the ARACNe inferred TF targets and the TF target database (ARACNe_hTFtarget_combined, Supplementary Table **S3**)  Supplementary Table S3
Genes (32): KAT5 ZYX MORN1 SLC35A5 UBA7 BCL2L1 EPOR BCL7A COL1A1 ATP2A3 DLGAP4 OGG1 CSF1R CD14 TATDN2 TPD52L2 FHOD1 BRWD1 TMBIM6 NEMP1 CYP2A6 CHRNA9 SLC29A1 ITGB7 PNO1 IL1A DGKG IL4I1 STX12 TLR1 CHD7 CHCHD10

Column: 41419_2023_5788_MOESM4_ESM.txt--Unnamed_140
Caption: combining the ARACNe inferred TF targets and the TF target database (ARACNe_hTFtarget_combined, Supplementary Table **S3**)  Supplementary Table S3
Genes (32): PKNOX1 GCNT4 ARHGEF10 MRM1 TACC3 REXO2 CTSB RRN3 TNFRSF1B GIPR MAP2K3 HNRNPC LAT2 DNAJA3 PPP4R3B DNAJB9 FKBP8 MCM3 SOAT1 ADD1 FAM3A LRRFIP1 ACTG1 FUS AMZ1 THUMPD3 RPLP0 CLDN7 PDK2 SBNO1 FGD5 SHMT2

Column: 41419_2023_5788_MOESM4_ESM.txt--Unnamed_141
Caption: combining the ARACNe inferred TF targets and the TF target database (ARACNe_hTFtarget_combined, Supplementary Table **S3**)  Supplementary Table S3
Genes (31): LRP10 FOXM1 POLD4 KYAT3 MKI67 CYBA C10orf95 RPS6KA4 VASP ACVR1B GRK2 FOXO1 SMC3 ACTR3 NUCB1 GLRX2 ZCCHC10 DNAJB5 PHC2 TBL2 PCIF1 RXRB SOCS4 LAPTM5 GLRX5 GALM VIT G6PD BTBD3 ZZZ3 PTOV1

Column: 41419_2023_5788_MOESM4_ESM.txt--Unnamed_142
Caption: combining the ARACNe inferred TF targets and the TF target database (ARACNe_hTFtarget_combined, Supplementary Table **S3**)  Supplementary Table S3
Genes (31): SP6 VKORC1 CRADD LAPTM5 PPP1CC SPAST LPP MAPKAPK3 DAB1 QSOX1 NANS ERGIC1 HR PEX5 NME4 GFER PGM3 TES QKI KIDINS220 NOP2 DNASE2 LIMS1 S1PR3 STC2 EFNA2 WDR13 ADISSP TRAPPC3 RNF186 GALNT10

Column: 41419_2023_5788_MOESM4_ESM.txt--Unnamed_143
Caption: combining the ARACNe inferred TF targets and the TF target database (ARACNe_hTFtarget_combined, Supplementary Table **S3**)  Supplementary Table S3
Genes (30): HM13 DOLPP1 BHLHE41 PRNP TAPBPL FTL LSM3 RNF31 ADGRF3 IER3 MED20 GNAI3 GNAI2 SIPA1L2 TRAPPC9 PCNA SLC16A1 GAPT DTX3 ISG20L2 HES1 RAB3D CUL7 MTNAP1 ST3GAL3 HADHA TAF2 CHD9 PTPN22 C2CD2L

Column: 41419_2023_5788_MOESM4_ESM.txt--Unnamed_144
Caption: combining the ARACNe inferred TF targets and the TF target database (ARACNe_hTFtarget_combined, Supplementary Table **S3**)  Supplementary Table S3
Genes (31): EDC3 SNIP1 GM2A GYS1 GBE1 CD79A DPF1 SOS1 NCOR2 NUSAP1 IGFBP5 GPR61 CSNK1D TNFAIP8 LST1 AIFM2 AFG2A NSMCE2 TCEA1 PLAC9 MAGOHB ATP6V1G2 DYNLT3 TAF6 RPL22 MED19 MRTFA GRINA NFATC3 PTPN12 DAPK3
